Source: Rummagene, which extracts columns of genes from supplementary tables. Genes are given as human symbols even where the study used another organism, and not in the table's order.

Genes (8): CDKN3, CCL23, CCL24, CHI3L1, GZMB, MMP12, ADAMDEC1, CD163L1
Column: v1.xml-Table_3-Primers

Genes (1717): NDUFA13, ST3GAL4, TRIM22, MARCKSL1, TREM1, SCN8A, NPC2, VAV1, MAP3K1, CD276, APOL1, CAMP, ITGAM, IL2RB, SLAMF8, ADM, PLA2G4A, NRROS, THEMIS2, SFTPA1, AHSG, MDK, ACP5, GLUL, MFN2, LSP1, BAD, PIKFYVE, SLC48A1, CD1C, TSPO, G6PD, CD74, HNRNPM, TAFA4, COPS5, GUSB, LACC1, YWHAZ, LILRB1, TNFRSF11B, DNM3, ABR, CCL5, UGCG, BMAL1, VCL, PTX3, IFNA5, PDE2A, CLEC7A, ENG, SLC8A1, TNC, SQSTM1, ACTN4, NR4A2, CORO1A, VEGFA, TGFB1, NOX4, BCL2L11, ADAM8, SLC11A1, SLC29A3, RB1, SIGLEC9, LMLN, HDAC1, CITED2, GATA2, DPP9, ADAM9, AKT3, MSRA, IFNA14, PPP1CB, STAB2, CLEC4A, CDC42, HIF1AN, TAPBP, ACTA1, SUCNR1, LILRB2, LGMN, TFR2, HPGD, AGER, GSR, ITGA4, HDAC3, SASH3, SLCO2B1, PIK3CD, NCF4, IL12A, CUEDC2, KHDRBS1, ASAP2, IGF1R, ALOX15B, MMP12, KRIT1, PANX1, HFE, IL36B, TAP2, MEF2C, CCL3, LRBA, HLA-G, MS4A6A, MDH2, CD1B, NLRP7, RASGRP1, UNC13B, CSTA, HLA-A, ETV7, ANGPT2, CD63, ERN1, RAB11A, PRKAR2A, CD300LF, FCGR2A, DDIT3, NCF1, EEF1A1, NLRP12, HLA-DPB1, DDX5, DDIT4L, MS4A1, FNDC4, BIRC2, IL5RA, CSF2, IL2, GSN, COL8A1, CCL16, DAXX, GPBAR1, ASAP1, PIK3CG, PLTP, CD180, MKI67, HABP2, EGF, BRAF, ATF6, SLC7A7, ADORA2A, CCR2, PLAUR, APP, A2M, CXCL14, EGR1, AIRE, LCAT, ETS1, GREM1, SDC2, TNFSF12, DPP8, PIK3CA, CDC42EP3, CD8A, SLA, KITLG, CPSF6, GBP5, CD14, HRH1, LAMP2, CLEC4M, FHL1, CTSA, CYP1A1, MAP3K7, IRF5, SESN2, VSIR, RAB27A, CSK, HLA-DOB, SMPD1, CCL14, FCGR3B, MMP9, CD163, SARAF, CXCL16, ZBP1, NTRK2, PRDM1, RHOB, CD5L, TLR2, MPEG1, CDC42SE2, HSPA4, SCARA3, BMPR2, CRP, CLEC5A, VEGFC, SIGLEC1, PRXL2A, CHIT1, LETMD1, TNFAIP6, ZC3H12A, ITGB1, ELANE, TXNRD1, SLC2A6, USP18, PRKCI, PLAT, TNFRSF6B, CFTR, SGCB, SCARF1, TPT1, ZFP36L2, ATP8B1, CD300A, CCL8, TREM2, STC1, CISH, AOAH, GAB2, CALR, HJV, ATP9B, TNFRSF1B, BCL3, CXCL8, RAC1, AKT1, IRAK1, PRKAA1, TGFBI, PRLR, ALB, NFIA, CCN2, SOD1, PIM1, NQO1, HLA-B, IMPDH2, ARG1, TLR3, AP3B1, PLGRKT, TNFSF8, JAG1, TFRC, VPS28, CASP3, APOBR, EVI2B, TRIM21, CYSLTR2, INPP5D, TNFSF9, CD80, MRC1, C3AR1, TBK1, LRRK2, MAEA, PRKX, TRAF3IP2, MUC5B, COL10A1, WIPF1, TLR6, CD1A, CCR3, FLNB, INHBA, TNFSF14, LIPG, SRSF1, BMP6, FAS, IL15, LPIN1, CD82, GPC3, PDGFC, APOC1, PLEK, ADAMDEC1, PAFAH1B1, TSC2, PRKCD, TIAM1, PTK2, KCNA3, TRAF6, SLC2A1, NFATC1, CSTB, IDH1, MAPK3, FUT4, PRKCH, ACE2, SERPINF1, JMJD6, HEXB, DEFB130B, IL11, HLA-DRA, AGT, PNPLA2, ANO6, DNASE2, MAP2K2, POLR1C, IGF1, LIPJ, GDNF, LAMP5, ICAM2, NCEH1, IL17A, THBS1, TXNIP, FABP4, ELAVL1, BECN1, IKBKE, ITIH4, AHR, VCAN, TLR1, HIF1A, CD37, LIF, SPIC, LYST, QKI, SRC, LTBR, LTB, HSP90B1, INS, ABCA1, CLPB, DNMT3A, MPL, MICB, COL6A3, F2RL1, SIGLEC12, ABCA5, JUND, RHOA, MCL1, MRAS, FTL, KPNA4, SCARB1, COLEC12, GPR132, NEK7, BIRC5, MUS81, CD19, AZU1, MRC2, IL10RA, PTPN2, TAB2, IL1RN, CD209, PDE4A, HSPA1A, SERPINE1, ACKR3, RETN, CRAT, CD53, AKAP8, AEBP1, CEBPE, IFI16, DLL4, PTPN11, KIR3DL1, STING1, LGALS9, MCOLN1, PROM1, CCL2, NGF, TPP1, VIM, SRGN, TIMD4, ETS2, LIPF, PLCB3, TKT, KHSRP, TNFRSF11A, CD27, TYROBP, SPTBN1, PPARG, SMAD3, ABCA6, RUNX2, S100A9, ARL4C, ACKR2, NAGLU, SART1, YWHAQ, MMP28, PLIN1, LRRFIP2, NCR1, LYN, KPNA1, ACP1, SRSF2, INAVA, BCAR1, CTLA4, GSK3B, OXA1L, NPM1, ACTA2, C1QB, DOCK3, TLR7, FHL2, HLA-DRB1, SIRPA, IL7R, CXCL3, ARHGAP30, PML, DNASE1L3, KL, CCR5, MAP2K3, TG, ANGPT1, TNPO1, SGK1, MGLL, SLC39A8, RXRA, ANXA6, ST6GAL1, HDAC2, KLRK1, CSF2RB, RBPJ, FCN1, TMEM176A, GNA11, SLPI, AUH, VTCN1, NTRK3, PDE1B, CXCL13, ITGAL, MMD, MFHAS1, MS4A4A, NR4A3, ATG16L1, ELF4, TGFBR1, PAPPA, CCL23, TRIB1, BRD4, STAT5A, RAC2, PCSK9, F2, TUB, TMEM86A, MRTFA, PLA2G3, VNN2, CLEC6A, TCF12, IL6, FTH1, ATF1, STRIP1, ICAM1, CDK4, FCGR2C, HMGCR, CPB2, MED1, RAB7B, SLC2A3, AXL, PTEN, PDCD1LG2, MS4A7, RTEL1, RASGEF1B, CD3E, STX4, PON2, FASLG, FYN, PJA2, EPX, MYH11, THOC5, APOE, OLR1, TGFB2, CST3, RPS6KB1, ARHGEF1, P2RY1, ITGAD, AGFG1, ATP1A1, PLA2G5, CTSK, LYZ, SLC15A1, ZC3H12C, CSF3, APOB, VWF, MAP2K1, PDGFB, SP1, PDGFRB, PTPRJ, IL32, PRKCA, EPO, CCL4L2, CD163L1, CYP24A1, NOTCH1, ADIPOQ, ETV3, RARA, NR1H3, HDC, RGCC, TBXAS1, ADA2, SMAD7, PIK3CB, IL1RAPL2, CYBB, CALCR, SEMA7A, RRAS2, SHC1, FASN, RNF213, CCL22, TACR1, NCOA2, GPS2, FSCN1, DCAF1, ETV6, KAT5, CXCL10, MYO5A, NRP1, SFTPD, CD4, VLDLR, RUNX1, HLA-DQA2, LY96, UBASH3B, DAGLB, F2RL2, STAT4, IRF7, PIGR, TRAF2, ITGAX, RARRES1, S100A12, SPI1, MCOLN2, ROCK1, TLR9, CD46, PARP9, TUBB, IL36G, FBXO11, TNFRSF1A, CD36, ORM1, TGFBR2, CXCR4, CPM, RAB14, MAPK7, HDAC7, FCGR3A, ANXA2, SCG2, JUN, IL12B, MTOR, NAMPT, RPS6KA5, CBLB, DGCR8, CSF1, LDHA, MAF, APOA1, SIN3A, IL17D, TMEM176B, HGF, CDK6, KCNN4, TUG1, CTSF, ANO10, HLA-C, SLC44A1, LCP1, SERPINA1, PTK2B, RAF1, CD3D, NPR2, PAM16, RASL11B, DEFB4A, YWHAE, FGGY, IL1A, CLEC4E, EEF1D, ARHGAP26, EBAG9, CTSH, IFNAR1, LAIR1, WT1, GLB1, SOD3, AR, MYH9, CEACAM5, CXCL11, VSIG4, MFGE8, PLCG1, ESR1, LIFR, RACK1, MAP3K5, USH2A, TIMP1, LY75, CXCL2, CD83, SLC30A1, CCR9, HDAC5, SLC4A7, EPOR, CHID1, MAPK14, IL18BP, S100B, PIK3R1, CYBA, VIP, MMD2, BCR, PRKACA, RMC1, LAG3, PRKD1, ADCY10, DUSP4, NR1D1, MMP2, YY1, LGALS3, YBX1, ADAMTSL1, CD28, SLC15A2, MITF, MAPK9, JMJD1C, STX11, PDGFA, CMKLR1, MFSD6, PTAFR, BBX, DHX9, PRNP, FMNL1, VEGFD, IFNA1, NOD2, HLA-DRB5, TFAP2A, PLCG2, SREBF2, SKAP2, TIRAP, CREBBP, BLVRB, TSLP, CYBRD1, IFNA6, MYO18A, CD86, XPO1, ADORA3, PSMC6, NFATC2, KDR, ALOX5AP, CD9, MALT1, SETD2, SREBF1, PGF, CD93, PTGS1, SELPLG, CXCL6, NCF2, CD274, GALNS, ADORA1, TAT, IREB2, ALCAM, HBEGF, NR2C2, CD200, HDAC9, NR1H2, NMI, RHOH, IL22, CCL11, CD40LG, CDH5, TLR5, PLAU, STAT2, XDH, CAPN1, ATF3, RIPK3, PIK3C2B, FPR1, PLA2G6, APOC2, GNAI2, CPQ, FCER1G, CCL18, SRSF5, RFTN1, HPRT1, OSM, CCR8, STAT5B, FOXP1, ARNT, ACTG1, CXCR1, CDKN2A, DUSP1, CEBPB, PPARD, TGFA, KPNB1, PPARA, NEU1, BMP4, STAR, GBA1, COX5A, UBE2K, CNR2, SLC46A2, NFKB1, CFI, MAP2K4, RPS3, IL3, MACIR, CD69, PECAM1, APCS, BST2, CAT, RC3H1, NUDC, NDUFS4, GCH1, FOXP3, MARCKS, ARG2, IL37, CAPG, DCN, BCOR, TPRG1, ARHGEF2, BMP2, CCL17, GBP2, ABCB1, PTPRE, HDAC11, CYSLTR1, RIPK1, FADD, IL24, EDN1, GRK2, SUV39H1, RELA, STAB1, HLA-DQB1, SIN3B, MGAT5, MARCO, CCDC61, FLI1, SYK, PRDX1, PRKCB, KAT2B, HRH2, IL4, NAIP, BPI, CEBPD, GSDMD, FOS, IRGM, MAP3K3, GAS6, FGFR1, PRF1, LBP, CTSL, PLA2G7, HK1, KLK11, SELP, ADAR, IFNA8, IL20, MMP7, KCNMA1, SH2D1A, HAS2, SELENOK, EEA1, IL31, TEK, LRP5, ABCA10, MEF2A, DAB2, RAPGEF3, TFEB, SELL, CASP8, ALDH1A2, CCL4, SYT7, TGIF1, PF4, SRF, FGF2, F2R, NPR3, PTPRC, NCOA3, KLF7, RBM6, SCAP, SERPINB2, FPR3, ALOX15, GPR35, CLEC12B, NLRP1, CDH1, SLC23A2, GDF15, HKDC1, PIK3R2, ILF3, MET, GFAP, IL27, IL10, ZFP36, IFIH1, CDK9, TYK2, CTSS, ACIN1, FN1, IFI27, NRIP1, CAPN3, LUM, IL3RA, IL7, ADA, LAMP3, NFAT5, TGFB3, CARD9, LIPE, KIT, MAP2K7, PARP14, MANF, WNT5A, NFKBIZ, CUX1, CAV1, CTSC, HLA-DQB2, AGTR1, PTPRO, DPP4, MMP3, MAFB, SIRT1, REL, FOXO3, IGF2R, ANXA1, TLR8, ITK, CH25H, ODC1, CR2, ADAM12, CYBC1, HLA-DMA, LBR, GRN, PARP1, FURIN, NOD1, CST7, GGT1, XIAP, MAPK13, IL2RA, BTK, DOK2, ACO1, JAK3, SFPQ, FGF7, KCNMB2, RARRES2, HAMP, HAVCR2, SRSF3, HSD11B1, ADGRE5, IL23A, CD58, RPS19, EPHB2, PAK4, CD34, SNAI1, UNC13D, NLRP3, RFX5, IRF3, SIAH1, RELB, SNX10, CCN1, PRKCQ, CCR4, BAX, ANPEP, TNFSF11, CHUK, M6PR, LAMP1, SOCS1, IL34, TWIST1, GFI1, SPON1, RIPK2, TNFRSF8, PON1, SP3, MIF, BSG, TLE3, GC, FGD2, CX3CR1, TGM2, AIF1, F13A1, C4A, PTPN22, PDGFD, CD244, BCL6, CFH, EIF2AK4, GLRX, GPT, TFPI, ADORA2B, ST14, VAV3, NR1H4, SOCS2, ARF6, SAA2, CAMK2G, PAK1, OAS1, PIAS1, S1PR1, CXCL1, S100A4, TTR, S100A1, HSP90AA1, PLCB2, KPNA2, CD40, PDGFRA, ASAH1, CCL25, CFLAR, B2M, UCP2, CD38, CD81, CTSG, NCAM1, IRF1, CREB1, DEFB1, CD207, SCD, CD79A, SPHK1, CXCR6, FOSL1, PLCD1, IL1R2, LIPA, LITAF, PLG, ABL1, NLRX1, GRB2, IFNB1, CTSD, PLA2G10, LMNA, ADIPOR2, IRF2BP2, IRF8, HCK, STAT3, CALCA, TRPA1, KLF4, CRKL, WDR26, HDLBP, CCR7, MPO, BACH1, UBC, LPL, TAC1, TIMP2, TNFSF10, BIRC3, PRKN, CCL1, HNRNPA2B1, KEAP1, USP12, CEACAM3, ABCC1, FGFR2, TNFSF13, CTNNB1, ENO1, STAT6, NRAS, EDN2, ACACA, ARHGEF28, IL16, SOAT1, ADGRE1, SLC1A2, FOXO1, FOLR2, ZC3H12B, PRPF8, KCNJ2, TET2, GAPDH, MX1, SOS1, RPS6KA1, CD3G, CES1, CXCR2, FLT3LG, KLF2, LIPC, IRF4, SLC1A3, KLF3, APOA5, PRTN3, SBNO2, FGR, SAA1, GPR32, ADGRE3, PKM, FBXW7, MYB, NOS3, IFNG, EIF2AK2, PTGS2, PLCB1, BCL2, RRBP1, TAX1BP1, NR1I2, RIGI, RNASEL, CD44, OXER1, SPN, RASA2, NAGA, KLF6, MST1R, ICAM3, CBS, MSR1, HMGB1, NOS1, SMARCA4, IFI35, APPL1, FOSL2, IKBKG, CCNT1, DHX30, LMNB2, C1QA, FANCC, PTPN1, RBM5, KMT2A, HNRNPA1, PRKCE, PLA2G2A, CTSE, TNFSF18, TNF, CD55, PTPN3, SOD2, CD33, RBL1, APPL2, PARK7, FCGR1A, ASAH2, MERTK, PRG2, DCSTAMP, C3, TAP1, ACE, NLRC4, ADCYAP1, TLR4, LCP2, THPO, CYP1B1, RPL29, DYRK1A, KNG1, SCARB2, NEU4, NPC1, SH2B3, GPR183, IL19, TICAM1, P2RY11, EGR2, ARL8B, ITPR2, TRPM2, CYCS, SIGLEC7, CLCN7, RAP1A, BCL2A1, CD68, FCAR, CD47, CD200R1, MAP3K8, LDAH, TBL1XR1, ACOD1, TOLLIP, LCN2, TIMP3, ADRB2, S100A8, KDM6B, HSPD1, CXCR3, CALM3, PADI4, CASP7, IKBKB, VPS33B, PLEKHO2, CBL, C1QBP, TNFRSF10A, ZC3H12D, DUSP10, TRPV4, MLPH, HSPG2, IFNAR2, LAPTM5, NFKBIA, DOT1L, SLAMF1, PLXNC1, SIGLEC16, TMEM106A, APBA3, GRAP2, DPEP1, PSAP, IL12RB1, CD84, MORC2, GNAI1, DDX20, TRAF3, NUCLEOLIN, MST1, IFNA4, IL1R1, PARN, BDNF, ACSL1, HNRNPD, SORL1, IL1B, C5, RORA, HDAC6, CEBPA, NUP85, ALOX5, ALK, P2RX4, TERT, SCYL1, MTDH, ABCA2, SLC40A1, ANXA5, ERVW-1, SHPK, NINJ1, CGA, EP300, APOH, ITGA5, CCND1, ARRB1, PHACTR1, HPSE, CIITA, FAM3B, SOCS3, RHOD, DCT, FZD5, HMGA2, KPNA6, LRP1, MAPKAP1, TREML4, SERPINB1, CPEB4, ABCG2, FRMD8, PRKD3, CYP27B1, IL21, NR3C1, TNFSF13B, MAPK1, IL23R, COL1A2, SGCG, DMBT1, PIK3C2A, CXCR5, IL18, PFN1, HSF1, PRL, PLA2R1, HSPA8, STXBP2, CTH, RAB7A, RBL2, RHOC, ZFP36L1, LTF, SLC7A11, FAP, MUC1, XCL1, XCR1, JAK1, NR5A2, MMP14, CCL21, EPAS1, PTN, FGF1, MYD88, DEFB130A, HRAS, FCGR2B, HLA-DMB, LCK, TLR10, SULF1, SF3B2, FES, CCL19, TCF4, IL4I1, CCL24, IL2RG, MME, SP110, GSK3A, TNFRSF9, INPPL1, KARS1, PCNA, FLT3, IDO1, PPIA, SEMA4D, P2RX7, WASF2, C5AR1, ID2, DYSF, CCRL2, LRRC2, FEM1A, ELMO1, GRK3, NCOR1, ITGAV, IFNA13, IL5, CCN4, LTA, TNFAIP3, NFKBIB, MAP3K14, COL1A1, F3, OPTN, CP, NME1, NPL, MAPK8, HNRNPL, CYP19A1, SLIT2, LGALS3BP, MBP, GBP1, SPARC, COPA, HRH4, TRIP10, HDAC8, MMP8, KRAS, WAS, IL31RA, RAB39A, ITGB2, TOP3B, NRP2, IL6R, FLT1, THBS2, MMP13, SLC9A9, CCR1, PDCD1, EBF1, SELE, LILRB4, NOS2, PLA2G1B, IFNA2, NEDD4L, CLEC12A, RRAS, CHGA, ABCA7, SEMA3A, TMSB4X, CCL15, IL9, CSF2RA, MMP1, TRIM65, GPSM3, ADAM17, VDR, MAPK10, CSF1R, SPON2, PDPK1, TNIP1, LPAR1, ABCG1, CALM2, HP, IL33R, SMARCB1, CCL3L1, SOAT2, ADCY1, EIF1AD, CCND2, GZMB, HCLS1, LPP, CCR6, SAMHD1, CX3CL1, PTPN6, ADAM10, CACNA2D2, TRIM29, CASP1, CCL26, GATA3, ALOX12, DGKG, KPNA3, SIRT6, IL4R, PLIN3, CDKN1B, AMH, LDLR, JARID2, TXN, ATF2, ABHD5, GLA, LYVE1, ARSA, SERPINC1, APOBEC3G, IL33, CASP10, TRIB2, LIMD1, GAB3, TF, CCL7, TIPE2, CRTC3, BGLAP, IL13RA1, MEF2D, ADGRB1, IFNA21, MDM2, GH1, TRIM63, FLT4, ITGA6, YAP1, SMPDL3A, AIM2, NTN1, IL18R1, DDB1, MAST2, CACNA1C, SLC39A14, ANXA4, ELN, LEP, CCL13, FCER2, ARRB2, GPR55, TANK, CLEC4D, SF1, CR1, FGL2, OSBPL8, CLEC10A, PIK3C3, CPVL, NCOR2, IER2, CCL20, EZH2, GNAQ, PMEL, PRKCZ, CCL4L1, SFTPC, FPR2, STAT1, SPP1, HMOX1, TYMP, IGF2BP2, HLA-E, TP53, CTSB, ABCA9, TCF7L2, IRAK3, TESC, HLA-DPA1, PPBP, GPNMB, SRA1, ZEB1, VTN, CSF3R, ACTB, PLSCR1, MAP1LC3A, LMNB1, CASP9, MSN, BCL2L1, HES1, MPP1, RAB5A, CXCL5, CARD16, SFTPA2, ARHGAP4, SFTPB, PTGDS, CALM1, NFE2L2, ADAMTS4, CD247, BATF3, EDNRB, JAK2, TNFSF15, C1QC, MYC, TSC22D3, PLIN2, EGFR, PLCB4, EPSTI1, EIF4A1, NFKB2, SMAD2, CXCL9, GCA, PTGER4, CDKN3, HRG, LRRC25, PYCARD, MAPKAPK2, VCAM1, ZNF175, ITGB3, HSPA5, SLC7A2, SIGLEC15, CNR1, NOTCH2, MBL2, PTGER2, CD1D, ADAM15, SLC11A2, PXN, PADI2, SPSB2, LPIN2, MAP4, VIPR1, IKZF1, SAMSN1, MEFV, IRF2, IFNGR1, CEL, DDT, PLEKHG5, CYP27A1, THBD, NR4A1, IRS2, CHI3L1, MAP2K6, RNASE3, CASP4, THY1, HLA-DQA1, RANBP2, BTG1, CETP, DNMT1, SNCA, USO1, CXCL12, ZEB2, ANK3, ADGRE2, IL6ST, SAMD9L, JUNB, RTN4, CDKN1A, PLA2G2D, IL36RN, SC5D, ARAF, LGALS1, IL13, EIF4E, GLS, CPXM1, PEBP1, AKT2, CXCL17, ABCA3
Column: SupplementaryFile1.xlsx-Sheet1-MRGs

Genes (1679): LCN2, ZEB1, KIF2C, SLC51B, TTC22, ASF1B, TPM2, LRRC66, PSMA7, PLPP1, OLR1, IFITM2, AEN, HSPA2, PPP1R13L, HSPB8, SUV39H1, RRS1, S100A2, XPOT, COL5A1, C2, IL23A, RECQL4, MALL, PDPN, TOX, HCLS1, BCL2L15, CMTM7, ATIC, B3GALT5, DPYD, PODXL2, PID1, PAPSS2, BRINP3, RARRES1, BGN, MTM1, MOCS1, SH2D7, LTK, MADCAM1, CCNE1, COL14A1, LGALS3, SHH, RNF183, LYAR, ADCY5, GPM6B, NEGR1, PPP1R14A, TOM1L2, P2RX1, CDK2, ANLN, LGR6, REEP6, SORD, NAP1L2, MUC4, POPDC2, PRKCB, SLC6A6, EPHX2, AQP1, ENDOD1, METTL1, C2orf72, PPRC1, SPTBN2, SNTB1, PLXNA1, UBE2S, ABHD3, MS4A8, TOP1MT, CCL28, SLC25A20, ITIH5, NR5A2, POLR1B, STX1A, IL20RA, CDCA3, SSPN, SCG2, PTGIS, KLK6, INAFM2, AURKB, ZBTB16, ACADM, CXCL11, SLC60A1, INTS13, MGAT4A, COXFA4L2, UCKL1, NBEAL2, EDIL3, HSPH1, VSIG2, MAD2L2, URB2, BHLHE41, CYP2S1, BHLHE40, DKK4, FXYD5, SOX9, C1QB, CCT2, PIRT, KLRB1, SCML1, CTHRC1, TMEM35A, CLIC5, DHRS9, GUCA2B, FHL1, TMEM54, CCDC85B, KITLG, TPSG1, GUCA2A, ANPEP, NKD2, COL9A3, EVA1A, RANBP1, ABI3BP, ASIC1, LSM7, WDR90, DPT, NEXN, GIMAP4, PNCK, ARMCX1, CLCN2, BMP3, ATP6V1C2, NKRF, DNTTIP1, TJP3, KIF4A, GARS1, LYVE1, NPTX1, F13A1, PSD, BTNL8, NQO1, COL7A1, SPON1, TWNK, IFI6, EPHA7, HSPB6, KIFC1, TTYH3, TAGLN, MORN5, EPB41L4B, PAQR4, ENPP2, HJURP, ANKRD13B, CCT3, MT1G, CCL13, GIMAP6, SLC7A5, CYS1, NLE1, PALLD, FGFR4, KLK1, DUOXA2, MT2A, C6orf15, TMPRSS2, TMEM158, DUSP14, TMEM171, GREM2, ADH1C, ZBTB7B, WDR4, LGR4, GPR183, MKI67, AOC1, GPD1L, AMPD1, MARCHF8, NOTUM, CCL24, MMP7, OSBPL3, VILL, CHAC1, MYOM3, NDN, ADH6, C1orf210, IL1RN, NEU4, TCEAL2, PEX26, MARCKS, SORBS1, TNFRSF17, MASP1, RSAD2, PGM1, SLC35D1, GCNT2, PRSS2, SPC24, CMBL, CKS2, SLC52A2, TNFRSF10B, ZNF511, INHBA, PRUNE2, PPAT, PUS1, CCL19, SUCLG2, AHCYL2, ZBTB12, TIPE3, THBS2, GTSE1, CNNM4, OMD, B3GNT8, MAL, PNO1, FMO5, MS4A4A, CEL, SLC22A23, SLC41A2, FCRLA, PHGDH, BCAS1, PCK1, LPP, ATAD2, FOXQ1, MEST, WNT2, DDX60, METTL26, SPPL2A, COL10A1, PUS7, BMX, ENTREP2, TP53INP2, ATOH1, SGK1, SLC3A2, AMN, MYO1A, CHRM2, FOSL1, CRYAB, MSX1, ACAA2, PRDX4, MMRN1, CTSS, TGIF2, RERG, CAD, ZC3HAV1L, CDKN2B, SP6, RASL12, OGN, SLC2A1, CD4, EVI2B, HSD3B2, SDHD, EIF2S2, IQGAP2, MPC1, BEST2, TCF7, RRM2, SACK1H, COL1A2, RCAN2, TEAD4, HIGD1A, ADAMTS12, TRIB3, CDCA4, TPSB2, KCNMB1, MGLL, GBA3, HSD17B11, FLNC, MS4A12, CLIC3, PCSK5, MEX3D, STYXL2, H2AC25, MCM7, CCNA2, TMEM82, BCL2L1, LRFN4, NCAPG2, MACIR, CLDN1, E2F1, KIF13B, CPNE8, B3GNT6, ACTA2, QSOX2, SLC12A2, SLC39A5, LILRB5, IRAK1, CDA, XDH, TMIGD1, PROX1, CPM, ATAD3A, PTPRR, PHLDA1, JAG2, SPINK5, MRC1, NAT9, SND1, SCUBE2, DHDDS, KLHDC8B, WFDC2, OLFM1, CGN, HSPE1, TENT5B, CAVIN1, FUT1, CAV1, UGT1A10, CLCA4, TSPAN1, MPZ, MXD1, MUC2, KRT6B, PLS3, CHST5, FOXN3, KRT17, LDLRAD3, HES4, C8orf88, REG3A, CD36, TENT5A, COXFA4L3, REP15, CXCL8, PCP4L1, FAXDC2, GNG8, SAMD9, LARGE2, FKBP10, SFRP4, PPP1R14D, SQOR, JADE3, ABCB1, AGT, CA1, DSC2, CILP, C1QTNF12, STAB1, ARFGAP1, FOXF2, KIFC2, PGGHG, GFRA1, BMP2, PCNA, GDPD2, HRCT1, SKA3, SLC16A9, EPHB3, SNRPB, RGL1, CXCL10, CDK1, KRT23, EYA2, PDRG1, PLAGL2, PRIMA1, DCN, UBE2T, OR2I1, CA12, MYORG, TNFRSF11B, SPART, ANK2, SDCBP2, POLR1C, SAPCD2, APLN, FBLIM1, RHPN1, GSN, CHAD, ODC1, CXCL13, CKMT2, CCL21, CES3, KIT, CCNF, PHGR1, SLC9A1, GGT6, LXN, TMOD1, PCOLCE2, PLPP3, CENPH, CRACD, CPA3, EGFL6, FERMT1, ATP6V1F, TACSTD2, TEDC2, NEO1, AOC3, PTN, ASCL2, NOP16, NOP56, EIF3B, SPEG, CCND1, TTI1, TMEM220, CLCA1, SCGN, DHCR7, DACT3, HBA2, COL5A2, BIRC5, CD79A, FAM162A, BTNL3, CNTFR, YDJC, SLC7A1, CPXM2, UGP2, ARL14, ARHGEF37, RUVBL1, FAM107B, ACVRL1, RRP1, HPSE2, B3GNT7, PDGFD, TMEM100, URAD, JAM2, EHD2, HSF4, PRELP, CCDC86, SRPX, GNG12, CLEC3B, LIMA1, VAT1L, SERPINB5, SI, MAF, RNF43, BYSL, CST2, MAB21L2, PFDN2, TNFSF10, PLEKHN1, PINK1, TPM1, TMEM236, PYCR3, TUBAL3, MAN1A1, CR2, LGALS4, NOP58, RPS21, CKB, IER3, LTBP4, RBBP8NL, EXOSC2, NEK2, HM13, GDF15, CEP55, JPH1, CDCA5, PRR11, GPA33, RPL22L1, TRAF5, TENT5C, CBX2, CD52, MS4A7, CDK4, DDX56, GHR, SIPA1L2, MMP9, TMEM47, H2AX, CXCL2, MFSD12, TMEM160, GNG7, TDP2, AHCY, EVPL, UGT1A8, POU2AF1, RHBDL2, PCSK1N, CIMIP2C, AZGP1, ZG16, PLAAT2, AUNIP, HSPB3, MAPK15, BMAL2, NME1, HS6ST2, FLVCR2, THEM6, FBXO41, BARX2, KIF20A, FBXO32, TOP2A, CDC14A, CES1, SMOX, CNTN3, COL4A1, CST1, RSPO2, SLC13A2, GLP2R, FRMD1, BCL2L12, UGT2B17, PI16, SCP2, TMEM63A, LZTS3, CCDC68, GAP43, YTHDF1, CHGA, CDHR5, CAP2, LRRN4CL, NUFIP1, CPQ, RERGL, CTSG, ANO5, NAT2, SMYD5, GFUS, LMNB2, FASN, B4GALNT2, REEP2, TINCR, SELENOP, SLC1A5, EPOP, AIF1, LRRN2, IQANK1, NR0B2, SLC26A3, SMIM32, RASD2, NUTF2, RPP40, DEFA6, SLC35D3, RELL1, RUBCNL, GPAT3, PPM1H, MB, EFEMP1, NEBL, RHOU, BACE2, ITM2A, ZZEF1, TPSAB1, SST, GNL3, NAT1, GNE, ACTG2, ITPKA, OSBPL1A, GGTA1, TMEM132A, CEBPB, SIM2, APOBR, TSPAN2, SYT7, FGL2, KLF4, MT1E, PKP1, GPT2, SEMA6A, GRIN2D, EMP1, SCN7A, SEMA6D, RIPK2, ERLN, AQP8, SLC22A3, UBE2C, IL6R, GNG4, CNN1, SLC46A3, DACH1, EIF4E3, KAT2B, HGH1, COL17A1, MORC4, NR3C2, SLC30A10, TGDS, RNASE1, PPBP, CCNB1IP1, ZP3, TRPM6, INSL5, LOXL2, NFE2L3, MAOB, FJX1, S100P, PJA2, ECT2, LIMS2, GPNMB, PHLPP2, LGALS9C, STUM, RAB5IF, P2RY14, FAM107A, TBX10, MMP10, GIMAP8, CCN4, FOXD2, DUSP1, ASAP3, ALPI, HILPDA, SLAMF7, SLC38A4, SVIL, ALKBH2, PLAU, HSPB7, CKAP2, GPR157, HPDL, GIMAP7, PLP1, PPP1R1A, POP1, NR1H4, PDCD2L, POU5F1B, PPP1R35, CCDC80, BAMBI, FOXF1, CES2, PLS1, SHMT2, ULBP3, MOB3B, TEF, PYGM, CD37, PGCKA1, MZT1, PRDX6, SMPD1, GNAO1, MATN2, VPS35L, GYPC, SFRP2, TMEM253, ANTXR2, IRAG2, KAT2A, TMEM97, VPREB3, POLD2, LYPD8, GFRA3, CCL11, PADI2, SCNN1B, DBNDD1, SRPX2, MSLN, IL10RA, CLDN23, SHROOM4, MMP28, ATP2B4, MT-ND6, SCGB2A1, SPDEF, FOLR2, PBLD, EBPL, SMPDL3A, LDHD, CTSW, ADAM12, MEP1B, CHRDL1, DEFB1, GTF3A, EPHX4, GBP3, TPX2, IQGAP3, IRAK2, EXOSC8, CD163, ARRDC4, SIGMAR1, SPARCL1, RNF125, PTK7, FABP4, FRZB, PYCR1, LIFR, HMMR, FBLN2, IL6ST, ZNF575, SLC22A17, HGD, CEP72, BMP4, GJB4, SLC29A1, TLCD2, WSCD1, SPINK2, MPEG1, IPO5, CITED2, PLAC8, F2RL1, CHTF18, CEACAM7, TMEM72, CELSR3, VIP, CLIP3, MIER3, VAMP2, GPRIN2, PRKACB, ASPG, EIF4EBP1, XPNPEP2, CALD1, TXNIP, CPNE1, ADGRG1, SRI, NTMT1, TNFRSF12A, ACADS, RBPMS2, PDZRN4, CASP7, PSPH, CHGB, SCARA3, MACC1, PPARGC1A, C2CD4A, ASB9, MCM4, PTGDR2, CD177, ATP11A, VSIR, GRHL3, RBM47, FAS, ENTR1, GLIPR2, GFRA2, CCT6A, SLC4A4, HMGA1, CEMIP, IGFBP6, GRB7, OSM, SLC6A8, ESM1, GPR143, PLK1, CCBE1, TGFBI, NCAM1, AGR3, PROSER1, L1CAM, ADCY9, PAMR1, FOXA2, RAP1A, SCNN1G, SLC22A5, DENND2A, MMP1, ADA2, MRPL17, NR3C1, MYC, SPNS2, CLIC2, CWH43, PYY, CSF1R, PLOD3, SLC1A1, CCNP, ITGA7, ISX, PMEPA1, RGS2, CMA1, KRT24, HBB, SLC9A2, NXPE4, XKRX, VSIG4, SFRP1, PRKAR2B, ASPHD1, RCN1, APCDD1, RAB15, GDPD3, RETSAT, LY6E, KCTD9, PTPRC, C2CD4B, DUSP4, GCNT3, AURKA, SORBS2, TAF1D, LYNX1, CDHR2, CLC, PLN, HES6, PPP1R12B, CD27, PLEKHS1, BEX1, GSTP1, EDN3, TST, PPP1R16B, UGDH, CDH3, CAPN13, APOD, FABP1, TNS1, PERP, THRB, CLDN2, SIGLEC1, TCF21, GJB3, CCL5, VARS1, PLA2G2A, ANGPTL7, IL1R2, TMPRSS13, UNC5CL, CPED1, CPNE7, PRSS22, SYNM, NECTIN4, ZDHHC9, CD46, PDLIM3, ADAM33, ALDH4A1, GPX2, C16orf54, OTC, CBX3, SYNPO, TRPM2, LCP1, PKIB, TSC22D3, SLC2A4, CLDN5, SERPINE1, CD44, GINS1, GJB5, CTU1, MT1X, CCNB1, NPM3, PPP1R3C, CLU, SERPINH1, SRM, FCER2, POLR2I, ETV4, ADTRP, CAPN5, RGMA, FMO4, GPR15LG, SYNPO2, PDE5A, NEFL, TCN2, CDT1, EPHB4, PDZRN3, SLC17A4, CLEC10A, NTN1, PRKDC, PUM3, FAM89A, HAGHL, ANKRD40CL, PRSS33, MTHFD1L, TPH1, DDX39A, ANXA3, FABP6, MDFI, MCM10, SECTM1, MYH11, AGTR1, HTR1D, MEX3A, TP53RK, PTTG1, MSRB3, TLCD1, PAFAH1B3, PKMYT1, ENPP3, CDKN1A, CA7, MCM3, DTYMK, CMTM8, UGT2B15, ZMYND19, CBX8, CDC6, RTKN, GCG, IER5L, ATP2A3, RCSD1, TNXB, SPIB, NOTCH3, CNN2, SCIN, COL11A1, SLIT3, SP5, ENC1, MLXIPL, P2RY1, EEF1AKMT4, SMKR1, FUCA1, CCDC69, MYLK, LMO3, GABRE, COLEC12, NT5DC2, SPON2, APBB1, MELTF, SNCG, TACR2, AKR1C3, NIPAL1, C7, CHEK1, ANGPTL1, C16orf89, IL11, SNRPF, CELSR1, ST3GAL4, KLK11, RNF152, ABCA8, NKX2-3, FABP2, CA2, MUC12, STMN2, FNBP1, FXYD6, MYBL2, CADM3, POLR1D, FCER1A, PACC1, TMCC3, SLC6A9, SQLE, KCTD14, TRIM40, CBX4, PLEKHO1, SLC39A10, RILP, TLCD3A, CENPW, RIOK3, GGCT, BBLN, KRT20, EXO1, APPL2, CASD1, MT1F, JPH2, RPL26, KRT80, IFITM3, MZB1, COL12A1, TFCP2L1, TARBP1, FOXM1, LEMD1, EDN2, SLC25A34, CP, SRMS, TRAP1, ITM2C, GLTP, SLC7A11, DTL, RFC4, IRF4, PALM, CHP2, WDR43, TLCD4, CCNI2, NAT10, ATP1A2, MROH6, HSD11B2, KRTAP13-2, TSPAN7, BCHE, UTP14A, LHFPL7, UGT2A3, RGS16, RPS10, ACKR1, SGK2, RASSF10, STOM, SULT1B1, CHI3L1, NAALADL1, GPX3, SPC25, MT1M, SMIM14, TINAG, DPEP1, GPR15, MRGPRF, SLC37A2, LITAF, NEURL1, PIGZ, CCNO, IGLL5, COMP, CSRP1, GOLM1, WDR77, MXI1, PTPN21, CCNYL1, MS4A1, PLAC9, IFRD2, TROAP, CAPN9, LAPTM4B, TMT1A, CXCL12, CHP1, REG1B, RPS2, B2M, SULF1, TMEM147, DGAT2, PABPC1L, UHRF1, CLDN8, GPM6A, TRIM29, CREB3L3, CNR1, CD79B, RMDN2, LIPH, DNAJB5, FLNA, FFAR4, MRGBP, CACNA1H, ARHGEF19, EDNRA, IARS1, HPGDS, TMEM45B, GAS7, TCEAL7, GPR34, SCD, RUNX1, LOC102723407, VSNL1, VWA2, CAMK2N1, LMOD1, THBS4, KCNN4, AKAP7, PABPC1, ADAMTS1, TM4SF1, ARL4D, CD209, C3orf85, HEPACAM2, HHLA2, CDC45, FBLN1, FGFBP1, SLC6A14, TFAP4, FTSJ1, SOSTDC1, MAMDC2, PPA1, KANK2, KIAA1549, BEST4, ADRA2A, NGFR, TONSL, MAD2L1, PGAM5, MGP, ENTPD8, NSG2, MMP12, ZNRF3, DUSP2, SELENBP1, MIER1, PAG1, EDAR, IFITM1, CPT1A, TMPRSS3, SFTA2, PTGS1, PPIL1, CFD, ALDH1A1, SERPINE2, GPER1, VIPR1, CMSS1, ANO9, ADAMTSL3, P3H2, HAPLN3, TNFRSF11A, MMP3, GZMA, RCC1, SUGCT, RCAN1, FAM3D, ACAT1, ACOX1, ITLN1, NOB1, GOLT1A, HLA-DPA1, P2RX4, MMP11, VEGFA, PSRC1, SULT2B1, CRAT, SFRP5, NOLC1, DDIT4, ARID3A, XPO5, ZNF121, HMCN2, REG1A, MYEOV, TOMM34, NUF2, SLC28A2, CCL23, CIDEC, ENGASE, PPP2R3A, FRMD3, TNFSF9, SLC38A5, RUNDC3B, ETFDH, FERMT2, MFAP4, NIFK, DDX27, KLK10, ECRG4, RAB27A, GSTA1, FAM241B, ARHGAP44, DCAF13, HOXB8, TMEM37, HKDC1, CA4, PDE6A, PTP4A3, PACSIN2, MCM2, MSX2, MT1H, SFXN3, DES, CSF2RB, SCARA5, MYL9, FDCSP, CAPN2, SH3BGRL, MCOLN2, EREG, KIF12, PGM5, SNAI1, SULT1A1, VEGFD, MS4A6A, B3GALT1, PLCL2, CENPA, OTOP2, UTP4, ACACB, MFAP5, CCL8, BMP7, GRINA, OLFML3, SLC25A23, AMOTL1, PMAIP1, PRR7, NXT1, RAB36, DIAPH3, TIMP1, ABCG2, B3GALT4, DNASE1L3, SOX10, TRMT1, NDRG2, CDCA7, HSPD1, CEACAM1, NELFCD, KPNA2, AKAP19, CD14, CSE1L, CPNE5, PROM2, CCR2, PRMT1, TLR3, MFAP2, FBLN5, BCAR3, TRIP13, SLC4A11, CASP5, KIAA0513, ASB2, ATP8B1, RHBDF2, FCGBP, PTK2B, RETREG1, LY6G6D, KIF23, EXOSC5, HSP90AB1, BOP1, GRAMD1A, WNT11, LEF1, IGSF9, SSTR1, NMB, CYP4X1, LGI4, GZMB, CASQ2, CYP2W1, WDR75, LIF, C11orf86, CENPF, KIF18B, CDIP1, CDCA8, SEMA3G, THY1, PLEKHG4, JCHAIN, STYK1, WDR72, SLC5A6, PRKG2, MELK, CFL2, TTLL6, CPXM1, GALNT12, MEP1A, DKC1, PALD1, ERP27, SPMIP4, MYOC, NIBAN1, PDCD4, FOLR1, ITGA2, TCFL5, HMGCS2, ZNF239, LRRC31, PLCD3, TKT, RACGAP1, FBL, DDX21, CXCL1, TCN1, C1QA, EPB41L3, CCL20, NNAT, ADH1B, HSD17B2, SIAE, CIPC, CXCL5, CD163L1, IRAG1, TNS4, SLC17A9, HPGD, GTF2IRD1, PDE2A, STC2, SLC6A20, FCMR, MTERF3, SLC26A2, SHISA3, ORC6, SPARC, TLX1, MAOA, POLR1G, NXPH4, RAE1, FER1L6, RAN, NAAA, LRRC19, IMPDH1, SAMD10, PDZD4, STC1, H1-2, MT-ND5, BRIX1, EPAS1, PARM1, RRP9, NEURL1B, F12, ZIC2, RRP12, SOX4, GALNT6, NICOL1, AJUBA, BUB1, NXPE2, AXIN2, NAA10, PLA2G10, EXOSC4, RARRES2, LAGE3, C14orf132, RPN2, SHISAL1, PNLIPRP2, NUP210, SLC15A1, S100B, CHPF, HAND1, NANOS3, PDE9A, PHLDA2, UCHL1, S100A11, CGREF1, TEX11, SPINDOC, ETHE1, EFNA3, ZER1, C1orf115, GRAMD2B, BMP5, KRCC1, MOGAT2, EML1, GTPBP4, FOSB, DHRS11, CBFB, GNA11, PLCE1, ACSF2, FGFR2, ADAMTS2, AKAP12, SMIM31, DDR2, A2M, ALKAL1, LGALS2, GDPD5, SLC9A3, TBC1D9, PAFAH2, ADRM1, LPAR1, PCSK9, ST6GALNAC1, SLCO2A1, NME2, COX7A1, LRRC75A, PAQR5, TRANK1, PDX1, KCNMA1, AHNAK, MTHFD2, CYBRD1, AKR1B10, STRA6, SLC23A1, ZBTB7C, HAND2, BEX4, NR2C2AP, SLCO4A1, DHX34, PRR36, TSPAN11, RFC3, LSP1, NOL6, CLMP, KLF9, CD22, CBX7, SLC2A13, PTPRH, TCEA3, C1QC, SLC6A19, CDC25B, LGR5, CA9, VWA5A, KLK7, PDCD5, MYOM1, XRCC2, USP2, GNG2, AREG, SLC36A1, TESC, SGCA, NKD1, WDR74, EDNRB, UCN3, GPT, NXPE1, CXCL3, TMEM161A, FEV, PTGDR, ADGRG7, APOBEC3B, ATP8A1, GALK1, PSAT1, PDK4, SYTL2, CFH, SLC51A, PIGR, PAICS, COL1A1, BLACAT1, ADAMDEC1, NMU, HK2, LGALS9B, EZH2, HMOX1, PTGER4, CDKN3, SLC44A4, FBXL6, DSCC1, MYOCD, ZNF692, MET, RNF150, RETNLB, PDE3A, PLSCR4, PAQR8, CCN5, CDC20, ENTPD5, SPP1, LDB3, KCTD12, CALB2, SMPD3, DSN1, PLIN4, HAPLN1, PITX1, SLC9A9, PLCD1, FGFRL1, CAVIN2
Column: SupplementaryFile2.xlsx-TCGA-COADREAD_DEGs-Gene_symbol

Genes (56): PADI4, SLC40A1, GPNMB, PCNA, FOLR2, A2M, MSR1, GZMB, MMP12, APOE, FLT3, CHI3L1, CD200, PTX3, CCL18, C1QC, BIRC5, C1QA, IRF4, COLEC12, PLA2G2D, CD163L1, LYVE1, SELL, C1QB, ACOD1, CCR7, MKI67, CCL22, FCN1, CXCR3, TNFSF18, DCSTAMP, S100A8, TWIST1, ADAMDEC1, VCAN, CXCL12, TREM2, PLTP, FPR2, CDKN3, CTSF, LGMN, CCL24, CCL23, SLCO2B1, IDO1, SIGLEC1, S100A12, VCAM1, LPL, RARRES1, KCNMA1, IGF1, APOC1
Column: SupplementaryFile3.xlsx-56_MRDEGs-Gene_symbol

Paper: PMC13630772
